Paper: PMC4961843
Source: Rummagene, which extracts columns of genes from supplementary tables. Genes are given as human symbols even where the study used another organism, and not in the table's order.

Column: ncomms12218-s10.xls-Sheet0-Supplementary_Data_9_Upstream_Regulator_Analysis
Caption: Supplementary Data 9Upstream regulator analysis of host genes' expression
Genes (21): CD24, CD40LG, COL18A1, EHF, EPAS1, ERBB2, F7, HIC1, HIF1A, IL1A, IL1B, KDM5B, MAP2K1, NEDD9, NUPR1, PGR, SYVN1, TGFB1, TGM2, TNF, TREM1
